Paper: PMC8252429
Source: Rummagene, which extracts columns of genes from supplementary tables. Genes are given as human symbols even where the study used another organism, and not in the table's order.

Column: GLIA-69-1679-s012.docx-0-Gene_symbol
Caption: condition for the next several weeks to follow retinal differentiation and maturation (Supplementary Table **S5**)  TABLE S5 Culture media for hiMGC generation and defined culture conditions for DR modeling TABLE S6 Primers sequences  Click here for additional data file
Genes (10): ANGPTL4, ATF3, COL9A2, COL9A3, CXCL2, CXCL8, EMILIN1, ICAM1, ITGB4, RPS26

Column: GLIA-69-1679-s002.tsv--ENSEMBL_Id
Caption: 4,267 were significantly differentially expressed with a p‐adj value ≤.05 (Figure 3b and Table **S2**)  TABLE S2 RNAseq data: list of differentially expressed genes within hiMGCs and pMGCs  Click here for additional data file
Genes (1704): ABCA12, ABCA13, ABCA4, ABCA8, ABCB9, ABCC9, ABHD17C, ABI3BP, ABLIM3, ABRACL, ABTB2, ABTB3, ACAN, ACBD5, ACBD6, ACCS, ACOT11, ACOX1, ACOX2, ACP6, ACSM1, ACTC1, ACTR5, ACVR2B, ADA2, ADAM18, ADAM21, ADAMTS14, ADAMTSL4, ADAT2, ADCY2, ADCY4, ADGRA2, ADGRE5, ADGRF5, ADGRL2, ADGRV1, ADI1, ADK, ADM2, ADO, ADSS2, ADTRP, AGAP4, AGMAT, AGTR1, AHI1, AHNAK, AICDA, AIFM2, AIFM3, AIM2, AIPL1, AKAP1, AKAP13, AKAP5, AKR1B1, AKR1C1, AKR1C2, AKR1C3, ALDH3A1, ALOX5, ALOX5AP, ALPK3, ALX4, AMBRA1, AMH, AMY2B, ANAPC11, ANKEF1, ANKRD10, ANKRD33, ANKRD34B, ANKRD35, ANKRD36, ANKRD53, ANKRD7, ANLN, ANO4, ANXA1, ANXA8L1, AP1AR, APCDD1L, APLF, APLN, APLP1, APOBEC3F, APOBEC3G, APOE, APPL1, AQP5, ARG2, ARHGAP17, ARHGAP18, ARHGAP22, ARHGAP40, ARHGAP42, ARHGAP44, ARHGAP5, ARHGDIA, ARHGDIB, ARHGEF19, ARHGEF5, ARK2C, ARL4C, ARL5B, ARMH1, ARMH4, ARPP21, ARSG, ARSI, ARSJ, ASIC1, ASPA, ASPH, ASPHD2, ATAD2, ATG16L2, ATP11A, ATP1A2, ATP1A3, ATP4B, ATP5IF1, ATP6V1G2, ATP7B, ATP8A2, ATRAID, AVPI1, AXIN1, AZGP1, B3GALT1, B3GALT5, B3GAT2, B3GNT4, B3GNT5, B3GNT8, B4GALNT3, BACE2, BAD, BAG3, BARD1, BBS2, BCL7A, BEAN1, BEX1, BFAR, BGN, BHLHE40, BHMT2, BIN3, BIRC5, BIRC7, BLTP3B, BMP4, BOLA1, BRF2, BRINP2, BSPRY, BST1, BTBD3, BTC, C10orf67, C11orf68, C12orf56, C17orf113, C1GALT1C1, C1GALT1C1L, C1QB, C1QC, C1QL1, C1QTNF2, C1orf122, C1orf74, C21orf91, C2orf66, C3AR1, C3orf52, C3orf62, C5, C5orf63, C6orf15, C6orf89, CA2, CABCOCO1, CABP7, CABYR, CACNA1G, CACNA2D3, CACNG3, CACNG8, CALB1, CALHM2, CALY, CAP2, CARD9, CASK, CASP4, CATSPERT, CAVIN1, CAVIN3, CBFA2T2, CBLC, CBR1, CBX7, CCDC144A, CCDC15, CCDC158, CCDC170, CCDC188, CCDC3, CCDC33, CCDC57, CCDC74A, CCDC8, CCDC85A, CCDC85B, CCDC87, CCDC88B, CCDC89, CCK, CCKBR, CCNB1IP1, CCNT2, CCP110, CD14, CD163L1, CD180, CD207, CD248, CD302, CD320, CD53, CD59, CD6, CD69, CD70, CD82, CDC23, CDC25C, CDC42BPG, CDCA3, CDCA7L, CDCP1, CDH1, CDH20, CDK2, CDKN1B, CDKN2C, CDKN3, CDNF, CDO1, CELSR1, CEND1, CENPA, CENPB, CENPH, CENPL, CENPN, CEP126, CEP135, CES1, CETN2, CFAP119, CFAP263, CFAP300, CFAP36, CFAP43, CFAP45, CFAP70, CFAP95, CGA, CGAS, CGN, CHADL, CHCHD2, CHD1, CHLSN, CHN1, CHRM3, CHRNA9, CHRNB1, CHRNB4, CHST2, CIART, CILP, CIMAP2, CISD3, CIT, CKB, CLDN1, CLDN16, CLDN2, CLEC3B, CLEC4E, CLMN, CLRN1, CLSTN3, CLTB, CLTCL1, CLU, CLVS1, CLVS2, CLYBL, CMTM3, CMYA5, CNGB1, CNKSR2, CNPY4, CNTNAP2, COBL, COL12A1, COL20A1, COL21A1, COL23A1, COL25A1, COL6A5, COL7A1, COL9A2, COL9A3, COMMD5, COMP, COPE, COPS6, COPZ2, COQ6, COX17, COX8A, COXFA4, COXFA4L2, CPA3, CPA6, CPNE1, CPNE7, CPT1B, CPXM1, CRABP1, CRADD, CRB1, CRB2, CREB3, CREB5, CRELD2, CRHBP, CRISPLD2, CRLF1, CRX, CRYAB, CRYM, CSF2, CSMD3, CSRNP1, CTF1, CTH, CTNNA2, CTSC, CTSF, CTSZ, CUTA, CUZD1, CWH43, CX3CL1, CXXC4, CYB561, CYB5R3, CYB5R4, CYBB, CYGB, CYP11A1, CYP19A1, CYP27C1, CYP2S1, CYP39A1, CYP4F11, CYP51A1, CYRIB, CYTH2, CYTH3, DAB2IP, DACH1, DACT2, DAW1, DCHS1, DCN, DCTN1, DCTN3, DCUN1D2, DDAH2, DDI2, DDIAS, DDO, DDR2, DDRGK1, DDX43, DEAF1, DECR2, DEGS2, DENND2A, DENND4A, DERL3, DGKH, DHCR7, DICER1, DIO2, DIO3, DKK1, DKK2, DLK1, DLX3, DMC1, DMGDH, DMKN, DNAH6, DNAJA4, DNM1, DNM3, DNMBP, DNPEP, DOCK5, DOK5, DOK7, DPM3, DPP6, DPPA4, DPY30, DSEL, DSG2, DUSP19, DUSP2, DUSP4, DUSP5, DYNLT3, DYNLT5, DYRK2, E2F3, EBF2, ECEL1, ECHDC3, ECSCR, EDA, EFEMP2, EFHD2, EFNA5, EFNB3, EFR3B, EGR2, EHBP1, EHBP1L1, EHD4, EID3, EIF3M, EIF4A1, EIF4A2, ELFN2, EMB, EMC10, EMID1, EMILIN1, EML2, EML6, ENC1, ENDOU, ENPP2, ENPP3, ENPP5, ENTPD2, EPB41L2, EPN1, EPS8, EPS8L1, ERBB4, ERG28, ERGIC3, ERICH5, ERLIN1, ERMP1, ERVMER34-1, ESAM, ESM1, ESPN, ESPNL, ESR1, ESRRG, ETFDH, EVC2, EXOC2, EYA4, F10, F13A1, F2RL1, FAHD2B, FAM110A, FAM117B, FAM133A, FAM135A, FAM151B, FAM153A, FAM168A, FAM3A, FAM50B, FAM90A1, FANCE, FANCM, FASN, FAT3, FBLN2, FBLN5, FBLN7, FBXL7, FBXO32, FBXO41, FCGBP, FCGR3A, FCHO2, FDFT1, FDPS, FER1L6, FES, FGD4, FGF1, FGF16, FGF2, FHDC1, FICD, FIGN, FIGNL1, FILIP1, FIS1, FKBP11, FKBP8, FLNB, FLT1, FLT4, FMN1, FMN2, FMNL2, FNDC10, FNIP1, FOXG1, FOXI3, FOXL2, FOXL2NB, FOXM1, FOXN3, FOXO1, FOXP4, FPR1, FRMD4B, FRZB, FSIP2, FST, FSTL5, FUT9, FXR2, FXYD2, FXYD5, GAB2, GABRG3, GALNT1, GALNT13, GALNT15, GALNT6, GALNTL6, GAS2L1, GAS7, GASK1A, GATA3, GBA1, GCH1, GDAP1L1, GDPD3, GGA2, GGH, GGTLC2, GJA3, GJB2, GLB1L, GLIPR1L2, GLP2R, GMFG, GNA11, GOLGA1, GOLGA8A, GOLIM4, GOLT1A, GPAA1, GPAT2, GPAT3, GPATCH2, GPC4, GPC5, GPHN, GPLD1, GPM6A, GPM6B, GPR143, GPR158, GPR173, GPR19, GPR61, GPR68, GPRASP3, GPRIN2, GPX3, GRB10, GREM2, GRIA1, GRM7, GRM8, GRPR, GSAP, GSDMD, GSDME, GSTA1, GSTM5, GSX2, GTF2A2, GTF2H5, GTSE1, GUCA1C, GUCY1A2, GYPE, H2AC8, H2BC17, H2BC21, H2BC7, HAS2, HAT1, HAVCR1, HAVCR2, HCLS1, HERC3, HEXB, HEY2, HFE, HHAT, HHIPL1, HIC2, HIF3A, HLA-DOA, HMCN2, HMGA2, HMGCS1, HMGN2, HMX1, HNRNPUL2, HOXA1, HOXA10, HOXA3, HOXB9, HOXD8, HPS4, HRK, HS3ST3A1, HS3ST3B1, HS6ST2, HSD11B1, HSD17B14, HSD17B2, HSP90B1, HSPA12A, HSPA1A, HSPA2, HSPB2, HSPB7, HSPG2, HTR1F, HTRA1, HTRA3, HVCN1, HYDIN, HYPK, IAPP, ICAM1, ICAM5, ICOSLG, ID2, IDI1, IFI6, IFT57, IFT74, IGDCC4, IGF2, IGF2BP2, IGF2R, IGFBP2, IGFBP4, IGFBPL1, IGFL4, IGIP, IGSF1, IGSF3, IGSF6, IHO1, IL10RA, IL15RA, IL17RD, IL21R, IL27RA, IL2RB, IL32, IL34, IL4I1, INAVA, INHBB, INHBE, INO80D, INPP5D, INSIG1, INSYN2A, IP6K3, IRF1, IRX1, ITGA10, ITGA8, ITGAV, ITGB4, ITGB6, ITGB8, ITGBL1, ITIH2, ITM2C, ITPKB, JAK3, JCHAIN, JPH2, JPH4, KALRN, KANK4, KANTR, KBTBD11, KCNAB2, KCNB1, KCNE3, KCNH1, KCNH5, KCNIP1, KCNJ13, KCNJ4, KCNJ8, KCNK5, KCNMB4, KCNQ4, KCNQ5, KCTD12, KCTD14, KCTD7, KCTD9, KDR, KHDRBS2, KIAA0232, KIAA1549, KIAA1614, KIF13A, KIF20A, KIF21B, KIF3B, KIF7, KIRREL2, KLF10, KLF11, KLHDC7B, KLHL14, KLHL21, KLHL30, KLHL33, KLHL4, KLK10, KLK5, KLRG2, KMO, KRABD1, KREMEN2, KRT13, KRT14, KRT23, KRT34, KRT40, KRTAP1-5, L1CAM, L3MBTL1, LAGE3, LAMA3, LAPTM4B, LCMT2, LCOR, LDOC1, LFNG, LGALS3, LGI2, LGI4, LGR5, LHX1, LHX9, LIFR, LIMCH1, LIMK1, LIPE, LIX1, LMAN2, LMNA, LMO7, LMTK1, LOC112694756, LOC122455342, LOXL1, LPAR4, LPIN3, LPP, LRFN5, LRP2, LRP4, LRP5, LRPAP1, LRRFIP2, LRRK2, LRRN3, LRRN4CL, LRRTM2, LSAMP, LSM7, LTB, LTBP4, LTBR, LUZP2, LY6E, LYL1, LYPD5, LYPD6B, LYST, LYZ, M1AP, M6PR, MAB21L1, MACROD1, MACROH2A2, MADCAM1, MAF, MAGEE2, MAGI1, MAK, MAL, MALSU1, MANF, MANSC1, MAOB, MAP1LC3C, MAP2K3, MAP2K6, MAP3K15, MAP3K5, MAPK3, MAPK4, MAPRE3, MARCHF11, MARVELD3, MASP1, MB21D2, MBOAT7, MBTD1, MCF2L, MCM9, MCMDC2, MDFI, MDN1, MEGF11, MEGF6, MEI4, MEOX1, METAP1D, METRN, MEX3A, MFAP2, MFAP3L, MFNG, MGAM, MGARP, MGAT3, MIB1, MINAR1, MIOX, MLF1, MLX, MMAB, MMD, MMP17, MMP19, MMP28, MMRN2, MN1, MNDA, MORN3, MORN4, MOV10L1, MOXD1, MPDU1, MPZ, MRAS, MRGPRF, MRPL20, MRS2, MSMO1, MSRB2, MSRB3, MSTN, MTAP, MTCL3, MTF2, MTLN, MTMR11, MTR, MTSS1, MUC3A, MVD, MVK, MXD4, MXRA8, MYB, MYCBPAP, MYD88, MYDGF, MYEOV, MYH11, MYL1, MYL9, MYO15A, MYO1D, MYO3A, MYO5B, MYOM2, MYOZ3, MYRIP, MYT1, N4BP2, N4BP3, NAALADL1, NADSYN1, NALCN, NAP1L2, NAP1L3, NAPA, NAPEPLD, NAPSA, NARS1, NBR1, NCBP3, NCOA7, NDST1, NDST3, NDST4, NDUFAB1, NDUFC1, NDUFS7, NECTIN1, NEDD4L, NEFH, NEK10, NEK2, NEK7, NELL2, NEURL1B, NEURL3, NFE2L3, NFIC, NFIL3, NFKB2, NFKBIA, NFKBIE, NGFR, NHERF1, NHERF2, NHLRC1, NHLRC4, NHSL3, NIPAL1, NIPAL2, NIPAL4, NIPSNAP3A, NKAIN1, NKAIN4, NKAPL, NKIRAS1, NLRP2, NME3, NMU, NOXA1, NPAS1, NPC1, NPIPB2, NPR2, NPR3, NPVF, NPY4R2, NPY5R, NR2E3, NR3C2, NRG3, NRL, NRP2, NRSN1, NSDHL, NSMCE1, NT5DC3, NTN1, NUAK2, NUCB2, NUDT1, NUDT4, NXPH4, OAZ2, OCIAD2, ODAD3, OGFRL1, OLFML2A, OLFML3, OMD, ONECUT2, OPHN1, OPLAH, OR51E2, OSCP1, OTX2, P2RY1, P2RY2, P4HTM, PACS2, PACSIN2, PACSIN3, PAG1, PALMD, PAM16, PAMR1, PANX1, PAQR6, PAQR7, PAQR9, PARD3, PARD6B, PARM1, PARP6, PARVB, PATL1, PATZ1, PBLD, PCDH10, PCDH18, PCDHA1, PCDHA11, PCDHA12, PCDHA2, PCDHA4, PCDHA6, PCDHAC2, PCDHB10, PCDHB2, PCDHB5, PCDHB7, PCDHGA1, PCDHGA11, PCDHGA12, PCDHGA2, PCDHGA4, PCDHGA6, PCDHGA7, PCDHGA9, PCDHGB6, PCK2, PCMTD2, PCOLCE, PCP4, PCSK2, PDAP1, PDE4D, PDE5A, PDE6H, PDE8B, PDGFC, PDGFRA, PDZD11, PDZRN3, PEAK1, PEAR1, PEG3, PEX11G, PF4V1, PGAP4, PGBD5, PGM5, PGS1, PHACTR1, PHC1, PHETA2, PHF19, PHYHD1, PICK1, PIF1, PIGA, PIGF, PIGP, PIK3CD, PIMREG, PIN1, PISD, PIWIL2, PKN2, PKNOX2, PKP1, PLA1A, PLA2G4A, PLAGL2, PLCB4, PLCD1, PLCG1, PLCG2, PLCH1, PLCL1, PLCXD2, PLD6, PLEKHB1, PLEKHG3, PLEKHG7, PLEKHH1, PLK3, PLLP, PLPP3, PLPP6, PLPP7, PLPPR2, PLS1, PLSCR4, PLTP, PLXND1, PMAIP1, PMEPA1, PMFBP1, PMM1, PNMA2, PNPLA7, PODN, PODNL1, POLR2J3, POP4, POTEE, POU2F1, POU5F1B, POU6F2, PPARGC1B, PPDPF, PPM1B, PPP1R12A, PPP1R14A, PPP1R3C, PRADC1, PRAF2, PRAME, PRDX6, PRELP, PRICKLE1, PRICKLE2, PRKACA, PRKCE, PRKCQ, PRKG1, PROSER1, PROSER2, PRPH2, PRR14, PRR15, PRR16, PRR5, PRR5L, PRRG4, PRRX2, PRSS27, PRTFDC1, PRTG, PSAT1, PSG2, PSG4, PSG5, PSMA6, PSMC3IP, PTBP3, PTCHD4, PTGER1, PTGER3, PTGFR, PTGS1, PTGS2, PTH2R, PTK7, PTN, PTPN20, PTPN6, PTPRC, PTPRD, PTPRE, PTPRF, PTPRG, PTPRN2, PTPRR, PTPRU, PXMP4, PYCARD, PYGM, QKI, QSOX1, RAB15, RAB37, RAB39A, RAB5B, RAB7B, RABGAP1L, RAD1, RAD51C, RAD52, RADIL, RAET1G, RAI1, RAI14, RAMAC, RAP1GAP, RAPGEF3, RARRES2, RASGEF1B, RASGRF1, RASGRP2, RASL11B, RASSF6, RASSF9, RAVER1, RBM11, RBM15, RBM42, RBM44, RBM7, RBP4, RC3H1, RCAN3, RCC2, RCHY1, RCL1, RCN3, RCOR2, RCOR3, RDM1, REC8, RECK, REL, RELB, RELL1, REM1, REPIN1, RFK, RFX8, RGL3, RGN, RGPD2, RGR, RGS17, RGS20, RGS7, RGS7BP, RHBDF2, RHBDL2, RHOD, RIBC2, RIDA, RIMS2, RIPOR3, RLBP1, RNF135, RNF185, RNF2, RNF43, RNH1, RNPC3, ROGDI, RP1L1, RPGRIP1L, RPL39L, RPRM, RPS19BP1, RPS6KA1, RREB1, RRM1, RRM2, RSPO4, RTL10, RTN4, RUMY3, RUNX1T1, RYR1, S100A1, S100A13, S100A2, S100A4, S100A5, S1PR3, SAMD14, SARDH, SBSPON, SCAF11, SCAMP3, SCN2B, SCN7A, SCRG1, SCUBE3, SDF2L1, SDK1, SDK2, SDR42E1, SDSL, SEC11C, SEC14L2, SEC14L3, SEC31B, SELENOM, SELENOW, SELPLG, SEMA3A, SEMA3D, SEMA3E, SEMA4B, SEMA6A, SEPHS1, SEPTIN8, SERAC1, SERHL2, SERINC5, SERPINA1, SERPINA6, SERPINB1, SERPINB7, SERPING1, SFN, SFRP2, SGPL1, SGPP2, SH2D4A, SH3BP5, SH3TC1, SHANK2, SHANK3, SHC3, SHCBP1, SHISA2, SHISA4, SHTN1, SIGLEC15, SIGMAR1, SIK1, SIK2, SIK3, SIN3B, SINHCAF, SIPA1L1, SKA2, SKA3, SLC12A3, SLC14A2, SLC15A2, SLC15A3, SLC16A10, SLC16A12, SLC16A5, SLC17A7, SLC17A9, SLC19A3, SLC1A5, SLC25A13, SLC25A4, SLC25A53, SLC26A2, SLC26A6, SLC2A12, SLC2A14, SLC2A9, SLC31A2, SLC35E4, SLC35F2, SLC36A4, SLC38A1, SLC38A11, SLC38A3, SLC39A10, SLC39A12, SLC39A4, SLC43A2, SLC44A2, SLC44A5, SLC46A1, SLC46A3, SLC48A1, SLC5A6, SLC6A15, SLC6A16, SLC8A3, SLC9A4, SLITRK1, SMAD6, SMC2, SMG1, SMIM10, SMIM10L2B, SMTNL2, SNAI1, SNAP25, SNCG, SNRPN, SNX17, SNX21, SNX9, SOAT1, SORBS1, SORBS2, SORBS3, SORCS2, SOSTDC1, SOWAHC, SOWAHD, SOX13, SOX17, SOX7, SOX8, SP140, SP4, SPA17, SPAG17, SPATA22, SPESP1, SPIN4, SPINDOC, SPINK5, SPINT1, SPMIP8, SPNS2, SPON1, SPPL2B, SPTB, SPTBN5, SPX, SQLE, SRD5A1, SRGN, SRRM2, SSC4D, SSX2IP, ST3GAL2, ST6GAL1, ST6GALNAC2, ST8SIA2, STAB1, STAG3, STAMBPL1, STARD9, STEAP3, STIM2, STK26, STK40, STMN2, STMN3, STOX2, STPG1, STRA6, STRIP2, STX3, SUCO, SULF2, SULT1A2, SULT1B1, SULT1C4, SULT4A1, SUSD2, SVIP, SYN1, SYNJ1, SYNM, SYT15, SYT15B, SYT3, SYTL1, SYTL3, TACR2, TAF1B, TAF4B, TAMALIN, TAPBPL, TBC1D10C, TBX2, TBXA2R, TC2N, TCAF1, TCEA1, TCEA3, TCEAL2, TCEANC2, TCERG1L, TCF20, TCF4, TCF7, TCIRG1, TCOF1, TCTA, TCTN1, TCTN3, TDO2, TDRD9, TEDC2, TENM2, TENM3, TENM4, TENT5C, TERF2IP, TET3, TF, TFCP2, TFF3, TGFBR1, TGFBRAP1, THAP12, THEMIS, THRB, THUMPD2, TIE1, TIFA, TIMD4, TIMP1, TIMP4, TK1, TLL1, TLR1, TLR2, TM4SF19, TMBIM1, TMEM132A, TMEM154, TMEM170A, TMEM178A, TMEM178B, TMEM179, TMEM204, TMEM221, TMEM229B, TMEM233, TMEM35A, TMEM40, TMEM47, TMEM65, TMEM74B, TMEM97, TMEM98, TMPRSS2, TMSB15A, TMT1A, TMT1B, TMTC2, TNC, TNFAIP2, TNFAIP3, TNFRSF10B, TNFRSF14, TNFRSF9, TNFSF12, TNFSF13, TNFSF4, TNFSF9, TNK2, TNNT2, TOX3, TP53BP2, TP53TG3D, TPM2, TPP1, TPRA1, TRAK2, TRIB1, TRIB3, TRIM4, TRIM67, TRIM7, TRPM3, TRPV2, TSKU, TSLP, TSPAN11, TSPAN14, TSPAN18, TSTD1, TTLL6, TTYH1, TTYH3, TUBA1B, TUNAR, TUT4, TWIST1, UACA, UBA6, UBALD2, UBE2D1, UBL5, UBXN10, UCK2, UCN2, UCP1, UGCG, UGT3A2, UGT8, UHRF1, UNC5A, UNC5C, UQCC3, USH2A, USP18, USP28, USP31, USP36, USP4, USP46, USP53, VAMP5, VAMP8, VASH1, VASN, VAT1L, VAV2, VAX1, VCAM1, VEGFC, VGLL3, VHL, VILL, VPS54, VSX2, VWDE, WBP2NL, WDR25, WDR27, WDR35, WDR43, WDR44, WFS1, WIF1, WNT5B, WNT7B, WSB2, WT1, XKR8, XPO4, XPO5, YBX3, ZBTB10, ZBTB24, ZBTB25, ZBTB37, ZBTB39, ZBTB44, ZBTB7C, ZBTB8A, ZC2HC1C, ZC3H12A, ZCCHC14, ZCCHC18, ZFHX4, ZFP3, ZFYVE28, ZHX1, ZMYND12, ZNF114, ZNF124, ZNF132, ZNF135, ZNF141, ZNF181, ZNF208, ZNF267, ZNF331, ZNF396, ZNF439, ZNF454, ZNF492, ZNF496, ZNF516, ZNF521, ZNF541, ZNF550, ZNF563, ZNF593OS, ZNF608, ZNF662, ZNF676, ZNF687, ZNF705G, ZNF727, ZNF728, ZNF732, ZNF770, ZNF823, ZNF827, ZNF829, ZNF835, ZNF99, ZNRF3, ZSCAN18, ZXDA

Column: GLIA-69-1679-s002.tsv--Symbol
Genes (1703): ABCA12, ABCA13, ABCA4, ABCA8, ABCB9, ABCC9, ABHD17C, ABI3BP, ABLIM3, ABRACL, ABTB2, ABTB3, ACAN, ACBD5, ACBD6, ACCS, ACOT11, ACOX1, ACOX2, ACP6, ACSM1, ACTC1, ACTR5, ACVR2B, ADA2, ADAM18, ADAM21, ADAMTS14, ADAMTSL4, ADAT2, ADCY2, ADCY4, ADGRA2, ADGRE5, ADGRF5, ADGRL2, ADGRV1, ADI1, ADK, ADM2, ADO, ADSS2, ADTRP, AGAP4, AGMAT, AGTR1, AHI1, AHNAK, AICDA, AIFM2, AIFM3, AIM2, AIPL1, AKAP1, AKAP13, AKAP5, AKR1B1, AKR1C1, AKR1C2, AKR1C3, ALDH3A1, ALOX5, ALOX5AP, ALPK3, ALX4, AMBRA1, AMH, AMY2B, ANAPC11, ANKEF1, ANKRD10, ANKRD33, ANKRD34B, ANKRD35, ANKRD36, ANKRD53, ANKRD7, ANLN, ANO4, ANXA1, ANXA8L1, AP1AR, APCDD1L, APLF, APLN, APLP1, APOBEC3F, APOBEC3G, APOE, APPL1, AQP5, ARG2, ARHGAP17, ARHGAP18, ARHGAP22, ARHGAP40, ARHGAP42, ARHGAP44, ARHGAP5, ARHGDIA, ARHGDIB, ARHGEF19, ARHGEF5, ARK2C, ARL4C, ARL5B, ARMH1, ARMH4, ARPP21, ARSG, ARSI, ARSJ, ASIC1, ASPA, ASPH, ASPHD2, ATAD2, ATG16L2, ATP11A, ATP1A2, ATP1A3, ATP4B, ATP5IF1, ATP6V1G2, ATP7B, ATP8A2, ATRAID, AVPI1, AXIN1, AZGP1, B3GALT1, B3GALT5, B3GAT2, B3GNT4, B3GNT5, B3GNT8, B4GALNT3, BACE2, BAD, BAG3, BARD1, BBS2, BCL7A, BEAN1, BEX1, BFAR, BGN, BHLHE40, BHMT2, BIN3, BIRC5, BIRC7, BLTP3B, BMP4, BOLA1, BRF2, BRINP2, BSPRY, BST1, BTBD3, BTC, C10orf67, C11orf68, C12orf56, C17orf113, C1GALT1C1, C1GALT1C1L, C1QB, C1QC, C1QL1, C1QTNF2, C1orf122, C1orf74, C21orf91, C2orf66, C3AR1, C3orf52, C3orf62, C5, C5orf63, C6orf15, C6orf89, CA2, CABCOCO1, CABP7, CABYR, CACNA1G, CACNA2D3, CACNG3, CACNG8, CALB1, CALHM2, CALY, CAP2, CARD9, CASK, CASP4, CATSPERT, CAVIN1, CAVIN3, CBFA2T2, CBLC, CBR1, CBX7, CCDC144A, CCDC15, CCDC158, CCDC170, CCDC188, CCDC3, CCDC33, CCDC57, CCDC74A, CCDC8, CCDC85A, CCDC85B, CCDC87, CCDC88B, CCDC89, CCK, CCKBR, CCNB1IP1, CCNT2, CCP110, CD14, CD163L1, CD180, CD207, CD248, CD302, CD320, CD53, CD59, CD6, CD69, CD70, CD82, CDC23, CDC25C, CDC42BPG, CDCA3, CDCA7L, CDCP1, CDH1, CDH20, CDK2, CDKN1B, CDKN2C, CDKN3, CDNF, CDO1, CELSR1, CEND1, CENPA, CENPB, CENPH, CENPL, CENPN, CEP126, CEP135, CES1, CETN2, CFAP119, CFAP263, CFAP300, CFAP36, CFAP43, CFAP45, CFAP70, CFAP95, CGA, CGAS, CGN, CHADL, CHCHD2, CHD1, CHLSN, CHN1, CHRM3, CHRNA9, CHRNB1, CHRNB4, CHST2, CIART, CILP, CIMAP2, CISD3, CIT, CKB, CLDN1, CLDN16, CLDN2, CLEC3B, CLEC4E, CLMN, CLRN1, CLSTN3, CLTB, CLTCL1, CLU, CLVS1, CLVS2, CLYBL, CMTM3, CMYA5, CNGB1, CNKSR2, CNPY4, CNTNAP2, COBL, COL12A1, COL20A1, COL21A1, COL23A1, COL25A1, COL6A5, COL7A1, COL9A2, COL9A3, COMMD5, COMP, COPE, COPS6, COPZ2, COQ6, COX17, COX8A, COXFA4, COXFA4L2, CPA3, CPA6, CPNE1, CPNE7, CPT1B, CPXM1, CRABP1, CRADD, CRB1, CRB2, CREB3, CREB5, CRELD2, CRHBP, CRISPLD2, CRLF1, CRX, CRYAB, CRYM, CSF2, CSMD3, CSRNP1, CTF1, CTH, CTNNA2, CTSC, CTSF, CTSZ, CUTA, CUZD1, CWH43, CX3CL1, CXXC4, CYB561, CYB5R3, CYB5R4, CYBB, CYGB, CYP11A1, CYP19A1, CYP27C1, CYP2D7, CYP2S1, CYP39A1, CYP4F11, CYP51A1, CYRIB, CYTH2, CYTH3, DAB2IP, DACH1, DACT2, DAW1, DCHS1, DCN, DCTN1, DCTN3, DCUN1D2, DDAH2, DDI2, DDIAS, DDO, DDR2, DDRGK1, DDX43, DEAF1, DECR2, DEGS2, DENND2A, DENND4A, DERL3, DGKH, DHCR7, DICER1, DIO2, DIO3, DKK1, DKK2, DLK1, DLX3, DMC1, DMGDH, DMKN, DNAH6, DNAJA4, DNM1, DNM3, DNMBP, DNPEP, DOCK5, DOK5, DOK7, DPM3, DPP6, DPPA4, DPY30, DSEL, DSG2, DUSP19, DUSP2, DUSP4, DUSP5, DYNLT3, DYNLT5, DYRK2, E2F3, EBF2, ECEL1, ECHDC3, ECSCR, EDA, EFEMP2, EFHD2, EFNA5, EFNB3, EFR3B, EGR2, EHBP1, EHBP1L1, EHD4, EID3, EIF3M, EIF4A1, EIF4A2, ELFN2, EMB, EMC10, EMID1, EMILIN1, EML2, EML6, ENC1, ENDOU, ENPP2, ENPP3, ENPP5, ENTPD2, EPB41L2, EPN1, EPS8, EPS8L1, ERBB4, ERG28, ERGIC3, ERICH5, ERLIN1, ERMP1, ERVMER34-1, ESAM, ESM1, ESPN, ESPNL, ESR1, ESRRG, ETFDH, EVC2, EXOC2, EYA4, F10, F13A1, F2RL1, FAHD2B, FAM110A, FAM117B, FAM133A, FAM135A, FAM151B, FAM153A, FAM168A, FAM3A, FAM50B, FAM90A1, FANCE, FANCM, FASN, FAT3, FBLN2, FBLN5, FBLN7, FBXL7, FBXO32, FBXO41, FCGBP, FCGR3A, FCHO2, FDFT1, FDPS, FER1L6, FES, FGD4, FGF1, FGF16, FGF2, FHDC1, FICD, FIGN, FIGNL1, FILIP1, FIS1, FKBP11, FKBP8, FLNB, FLT1, FLT4, FMN1, FMN2, FMNL2, FNDC10, FNIP1, FOXG1, FOXI3, FOXL2, FOXL2NB, FOXM1, FOXN3, FOXO1, FOXP4, FPR1, FRMD4B, FRZB, FSIP2, FST, FSTL5, FUT9, FXR2, FXYD2, FXYD5, GAB2, GABRG3, GALNT1, GALNT13, GALNT15, GALNT6, GALNTL6, GAS2L1, GASK1A, GATA3, GBA1, GCH1, GDAP1L1, GDPD3, GGA2, GGH, GGTLC2, GJA3, GJB2, GLB1L, GLIPR1L2, GLP2R, GMFG, GNA11, GOLGA1, GOLGA8A, GOLIM4, GOLT1A, GPAA1, GPAT2, GPAT3, GPATCH2, GPC4, GPC5, GPHN, GPLD1, GPM6A, GPM6B, GPR143, GPR158, GPR173, GPR19, GPR61, GPR68, GPRASP3, GPRIN2, GPX3, GRB10, GREM2, GRIA1, GRM7, GRM8, GRPR, GSAP, GSDMD, GSDME, GSTA1, GSTM5, GSX2, GTF2A2, GTF2H5, GTSE1, GUCA1C, GUCY1A2, GYPE, H2AC18, H2AC8, H2BC17, H2BC21, H2BC7, HAS2, HAT1, HAVCR1, HAVCR2, HCLS1, HERC3, HEXB, HEY2, HFE, HHAT, HHIPL1, HIC2, HIF3A, HLA-DOA, HMCN2, HMGA2, HMGCS1, HMGN2, HMX1, HNRNPUL2, HOXA1, HOXA10, HOXA3, HOXB9, HOXD8, HPS4, HRK, HS3ST3A1, HS3ST3B1, HS6ST2, HSD11B1, HSD17B14, HSD17B2, HSP90B1, HSPA12A, HSPA1A, HSPA2, HSPB2, HSPB7, HSPG2, HTR1F, HTRA1, HTRA3, HVCN1, HYDIN, HYPK, IAPP, ICAM1, ICAM5, ICOSLG, ID2, IDI1, IFI6, IFT57, IFT74, IGDCC4, IGF2, IGF2BP2, IGF2R, IGFBP2, IGFBP4, IGFBPL1, IGFL4, IGIP, IGSF1, IGSF3, IGSF6, IHO1, IL10RA, IL15RA, IL17RD, IL21R, IL27RA, IL2RB, IL32, IL34, IL4I1, INAVA, INHBB, INHBE, INO80D, INPP5D, INSIG1, INSYN2A, IP6K3, IRF1, IRX1, ITGA10, ITGA8, ITGAV, ITGB4, ITGB6, ITGB8, ITGBL1, ITIH2, ITM2C, ITPKB, JAK3, JCHAIN, JPH2, JPH4, KALRN, KANK4, KANTR, KBTBD11, KCNAB2, KCNB1, KCNE3, KCNH1, KCNH5, KCNIP1, KCNJ13, KCNJ4, KCNJ8, KCNK5, KCNMB4, KCNQ4, KCNQ5, KCTD12, KCTD14, KCTD7, KCTD9, KDR, KHDRBS2, KIAA0232, KIAA1549, KIAA1614, KIF13A, KIF20A, KIF21B, KIF3B, KIF7, KIRREL2, KLF10, KLF11, KLHDC7B, KLHL14, KLHL21, KLHL30, KLHL33, KLHL4, KLK10, KLK5, KLRG2, KMO, KRABD1, KREMEN2, KRT13, KRT14, KRT23, KRT34, KRT40, KRTAP1-5, L1CAM, L3MBTL1, LAGE3, LAMA3, LAPTM4B, LCMT2, LCOR, LDOC1, LFNG, LGALS3, LGI2, LGI4, LGR5, LHX1, LHX9, LIFR, LIMCH1, LIMK1, LIPE, LIX1, LMAN2, LMNA, LMO7, LMTK1, LOXL1, LPAR4, LPIN3, LPP, LRFN5, LRP2, LRP4, LRP5, LRPAP1, LRRFIP2, LRRK2, LRRN3, LRRN4CL, LRRTM2, LSAMP, LSM7, LTB, LTBP4, LTBR, LUZP2, LY6E, LYL1, LYPD5, LYPD6B, LYST, LYZ, M1AP, M6PR, MAB21L1, MACROD1, MACROH2A2, MADCAM1, MAF, MAGEE2, MAGI1, MAK, MAL, MALSU1, MANF, MANSC1, MAOB, MAP1LC3C, MAP2K3, MAP2K6, MAP3K15, MAP3K5, MAPK3, MAPK4, MAPRE3, MARCHF11, MARVELD3, MASP1, MB21D2, MBOAT7, MBTD1, MCF2L, MCM9, MCMDC2, MDFI, MDN1, MEGF11, MEGF6, MEI4, MEOX1, METAP1D, METRN, MEX3A, MFAP2, MFAP3L, MFNG, MGAM, MGARP, MGAT3, MIB1, MINAR1, MIOX, MLF1, MLX, MMAB, MMD, MMP17, MMP19, MMP28, MMRN2, MN1, MNDA, MORN3, MORN4, MOV10L1, MOXD1, MPDU1, MPZ, MRAS, MRGPRF, MRPL20, MRS2, MSMO1, MSRB2, MSRB3, MSTN, MTAP, MTCL3, MTF2, MTLN, MTMR11, MTR, MTSS1, MUC3A, MVD, MVK, MXD4, MXRA8, MYB, MYCBPAP, MYD88, MYDGF, MYEOV, MYH11, MYL1, MYL9, MYO15A, MYO1D, MYO3A, MYO5B, MYOM2, MYOZ3, MYRIP, MYT1, N4BP2, N4BP3, NAALADL1, NADSYN1, NALCN, NAP1L2, NAP1L3, NAPA, NAPEPLD, NAPSA, NARS1, NBR1, NCBP3, NCOA7, NCOR2, NDST1, NDST3, NDST4, NDUFAB1, NDUFC1, NDUFS7, NECTIN1, NEDD4L, NEFH, NEK10, NEK2, NEK7, NELL2, NEURL1B, NEURL3, NFE2L3, NFIC, NFIL3, NFKB2, NFKBIA, NFKBIE, NGFR, NHERF1, NHERF2, NHLRC1, NHLRC4, NHSL3, NIPAL1, NIPAL2, NIPAL4, NIPSNAP3A, NKAIN1, NKAIN4, NKAPL, NKIRAS1, NLRP2, NME3, NMU, NOXA1, NPAS1, NPC1, NPIPB2, NPR2, NPR3, NPVF, NPY4R2, NPY5R, NR2E3, NR3C2, NRG3, NRL, NRP2, NRSN1, NSDHL, NSMCE1, NT5DC3, NTN1, NUAK2, NUCB2, NUDT1, NUDT4, NXPH4, OAZ2, OCIAD2, ODAD3, OGFRL1, OLFML2A, OLFML3, OMD, ONECUT2, OPHN1, OPLAH, OR51E2, OSCP1, OTX2, P2RY1, P2RY2, P4HTM, PACS2, PACSIN2, PACSIN3, PAG1, PALMD, PAM16, PAMR1, PANX1, PAQR6, PAQR7, PAQR9, PARD3, PARD6B, PARM1, PARP6, PARVB, PATL1, PATZ1, PBLD, PCDH10, PCDH18, PCDHA1, PCDHA11, PCDHA12, PCDHA2, PCDHA4, PCDHA6, PCDHAC2, PCDHB10, PCDHB2, PCDHB5, PCDHB7, PCDHGA1, PCDHGA11, PCDHGA12, PCDHGA2, PCDHGA4, PCDHGA6, PCDHGA7, PCDHGA9, PCDHGB6, PCK2, PCMTD2, PCOLCE, PCP4, PCSK2, PDAP1, PDE4D, PDE5A, PDE6H, PDE8B, PDGFC, PDGFRA, PDZD11, PDZRN3, PEAK1, PEAR1, PEG3, PEX11G, PF4V1, PGAP4, PGBD5, PGM5, PGS1, PHACTR1, PHC1, PHETA2, PHF19, PHYHD1, PICK1, PIF1, PIGA, PIGF, PIGP, PIK3CD, PIMREG, PIN1, PISD, PIWIL2, PKN2, PKNOX2, PKP1, PLA1A, PLA2G4A, PLAGL2, PLCB4, PLCD1, PLCG1, PLCG2, PLCH1, PLCL1, PLCXD2, PLD6, PLEKHB1, PLEKHG3, PLEKHG7, PLEKHH1, PLK3, PLLP, PLPP3, PLPP6, PLPP7, PLPPR2, PLS1, PLSCR4, PLTP, PLXND1, PMAIP1, PMEPA1, PMFBP1, PMM1, PNMA2, PNPLA7, PODN, PODNL1, POLR2J3, POP4, POTEE, POU2F1, POU5F1B, POU6F2, PPARGC1B, PPDPF, PPM1B, PPP1R12A, PPP1R14A, PPP1R3C, PRADC1, PRAF2, PRAME, PRDX6, PRELP, PRICKLE1, PRICKLE2, PRKACA, PRKCE, PRKCQ, PRKG1, PROSER1, PROSER2, PRPH2, PRR14, PRR15, PRR16, PRR5, PRR5L, PRRG4, PRRX2, PRSS27, PRTFDC1, PRTG, PSAT1, PSG2, PSG4, PSG5, PSMA6, PSMC3IP, PTBP3, PTCHD4, PTGER1, PTGER3, PTGFR, PTGS1, PTGS2, PTH2R, PTK7, PTN, PTPN20, PTPN6, PTPRC, PTPRD, PTPRE, PTPRF, PTPRG, PTPRN2, PTPRR, PTPRU, PXMP4, PYCARD, PYGM, QKI, QSOX1, RAB15, RAB37, RAB39A, RAB5B, RAB7B, RABGAP1L, RAD1, RAD51C, RAD52, RADIL, RAET1G, RAI1, RAI14, RAMAC, RAP1GAP, RAPGEF3, RARRES2, RASGEF1B, RASGRF1, RASGRP2, RASL11B, RASSF6, RASSF9, RAVER1, RBM11, RBM15, RBM42, RBM44, RBM7, RBP4, RC3H1, RCAN3, RCC2, RCHY1, RCL1, RCN3, RCOR2, RCOR3, RDM1, REC8, RECK, REL, RELB, RELL1, REM1, REPIN1, RFK, RFLNA, RFX8, RGL3, RGN, RGPD2, RGR, RGS17, RGS20, RGS7, RGS7BP, RHBDF2, RHBDL2, RHOD, RIBC2, RIDA, RIMS2, RIPOR3, RLBP1, RNF135, RNF185, RNF2, RNF43, RNH1, RNPC3, ROGDI, RP1L1, RPGRIP1L, RPL39L, RPRM, RPS19BP1, RPS6KA1, RREB1, RRM1, RRM2, RSPO4, RTL10, RTN4, RUMY3, RUNX1T1, RYR1, S100A1, S100A13, S100A2, S100A4, S100A5, S1PR3, SAMD14, SARDH, SBSPON, SCAF11, SCAMP3, SCN2B, SCN7A, SCRG1, SCUBE3, SDF2L1, SDK1, SDK2, SDR42E1, SDSL, SEC11C, SEC14L2, SEC14L3, SEC31B, SELENOM, SELENOW, SELPLG, SEMA3A, SEMA3D, SEMA3E, SEMA4B, SEMA6A, SEPHS1, SEPTIN8, SERAC1, SERHL2, SERINC5, SERPINA1, SERPINA6, SERPINB1, SERPINB7, SERPING1, SFN, SFRP2, SGPL1, SGPP2, SH2D4A, SH3BP5, SH3TC1, SHANK2, SHANK3, SHC3, SHCBP1, SHISA2, SHISA4, SHTN1, SIGLEC15, SIGMAR1, SIK1, SIK2, SIK3, SIN3B, SINHCAF, SIPA1L1, SKA2, SKA3, SLC12A3, SLC14A2, SLC15A2, SLC15A3, SLC16A10, SLC16A12, SLC16A5, SLC17A7, SLC17A9, SLC19A3, SLC1A5, SLC25A13, SLC25A4, SLC25A53, SLC26A2, SLC26A6, SLC2A12, SLC2A14, SLC2A9, SLC31A2, SLC35E4, SLC35F2, SLC36A4, SLC38A1, SLC38A11, SLC38A3, SLC39A10, SLC39A12, SLC39A4, SLC43A2, SLC44A2, SLC44A5, SLC46A1, SLC46A3, SLC48A1, SLC5A6, SLC6A15, SLC6A16, SLC8A3, SLC9A4, SLITRK1, SMAD6, SMC2, SMG1, SMIM10, SMIM10L2B, SMTNL2, SNAI1, SNAP25, SNCG, SNRPN, SNX17, SNX21, SNX9, SOAT1, SORBS1, SORBS2, SORBS3, SORCS2, SOSTDC1, SOWAHC, SOWAHD, SOX13, SOX17, SOX7, SOX8, SP140, SP4, SPA17, SPAG17, SPATA22, SPESP1, SPIN4, SPINDOC, SPINK5, SPINT1, SPMIP8, SPNS2, SPON1, SPPL2B, SPTB, SPTBN5, SPX, SQLE, SRD5A1, SRGN, SRRM2, SSC4D, SSX2IP, ST3GAL2, ST6GAL1, ST6GALNAC2, ST8SIA2, STAB1, STAG3, STAMBPL1, STARD9, STEAP3, STIM2, STK26, STK40, STMN2, STMN3, STOX2, STPG1, STRA6, STRIP2, STX3, SUCO, SULF2, SULT1A2, SULT1B1, SULT1C4, SULT4A1, SUSD2, SVIP, SYN1, SYNJ1, SYNM, SYT15, SYT3, SYTL1, SYTL3, TACR2, TAF1B, TAF4B, TAMALIN, TAPBPL, TBC1D10C, TBX2, TBXA2R, TC2N, TCAF1, TCEA1, TCEA3, TCEAL2, TCEANC2, TCERG1L, TCF20, TCF4, TCF7, TCIRG1, TCOF1, TCTA, TCTN1, TCTN3, TDO2, TDRD9, TEDC2, TENM2, TENM3, TENM4, TENT5C, TERF2IP, TET3, TF, TFCP2, TFF3, TGFBR1, TGFBRAP1, THAP12, THEMIS, THRB, THUMPD2, TIE1, TIFA, TIMD4, TIMP1, TIMP4, TK1, TLL1, TLR1, TLR2, TM4SF19, TMBIM1, TMC6, TMEM132A, TMEM154, TMEM170A, TMEM178A, TMEM178B, TMEM179, TMEM204, TMEM221, TMEM229B, TMEM233, TMEM35A, TMEM40, TMEM47, TMEM65, TMEM74B, TMEM97, TMEM98, TMPRSS2, TMSB15A, TMT1A, TMT1B, TMTC2, TNC, TNFAIP2, TNFAIP3, TNFRSF10B, TNFRSF14, TNFRSF9, TNFSF12, TNFSF13, TNFSF4, TNFSF9, TNK2, TNNT2, TOX3, TP53BP2, TP53TG3D, TPM2, TPP1, TPRA1, TRAK2, TRIB1, TRIB3, TRIM4, TRIM67, TRIM7, TRPM3, TRPV2, TSKU, TSLP, TSPAN11, TSPAN14, TSPAN18, TSTD1, TTLL6, TTYH1, TTYH3, TUBA1B, TUNAR, TUT4, TWIST1, UACA, UBA6, UBALD2, UBE2D1, UBL5, UBXN10, UCK2, UCN2, UCP1, UGCG, UGT3A2, UGT8, UHRF1, UNC5A, UNC5C, UQCC3, USH2A, USP18, USP28, USP31, USP4, USP46, USP53, VAMP5, VAMP8, VASH1, VASN, VAT1L, VAV2, VAX1, VCAM1, VEGFC, VGLL3, VHL, VILL, VPS54, VSX2, VWDE, WBP2NL, WDR25, WDR27, WDR35, WDR43, WDR44, WFS1, WIF1, WNT5B, WNT7B, WSB2, WT1, XKR8, XPO4, XPO5, YBX3, ZBTB10, ZBTB24, ZBTB25, ZBTB37, ZBTB39, ZBTB44, ZBTB7C, ZBTB8A, ZC2HC1C, ZC3H12A, ZCCHC14, ZCCHC18, ZFHX4, ZFP3, ZFYVE28, ZHX1, ZMYND12, ZNF114, ZNF124, ZNF132, ZNF135, ZNF141, ZNF181, ZNF208, ZNF267, ZNF331, ZNF396, ZNF439, ZNF454, ZNF492, ZNF496, ZNF516, ZNF521, ZNF541, ZNF550, ZNF563, ZNF608, ZNF662, ZNF676, ZNF687, ZNF705G, ZNF727, ZNF728, ZNF732, ZNF770, ZNF823, ZNF827, ZNF829, ZNF835, ZNF99, ZNRF3, ZSCAN18, ZXDA

Column: GLIA-69-1679-s006.xlsx-Cepko_output-gene; GLIA-69-1679-s006.xlsx-Cepko_output-Ensembl_Id
Caption: Figure 3e. The 12 remaining transcripts were similarly expressed in pMGCs and hiMGCs (Table **S3**)  TABLE S3 RNAseq data: list of known MGC markers and their expression in hiMGCs and pMGCs  Click here for additional data file
Genes (15): ANKRD37, ANXA1, ANXA2, CKS2, COXFA4L2, FABP5, GFAP, IGFBP5, PAPPA2, PDE6G, SERPING1, SPARC, TMSB10, TNFRSF12A, VEGFA
